Paper: PMC8146274
Gene lists read by software from the paper's tables and supplementary files (Rummagene). Names were converted to human gene symbols, whatever the organism studied; row order is not kept.

Column: main.nxml--Cancer-Covid_Patients
Caption: by January 2021. The characteristics of the Covid-19 Cancer patients (CP) are listed in **Table-II**  List of hospitalized Covid-19 patients that also have cancer between 1 April to 1 September 2020CCP1CCP2CCP3CCP4CCP5CCP6CCP7CCP8
Genes (6): AGBL2, AGBL1, AGBL3, AGBL4, AGBL5, AGTPBP1
